Paper: PMC6999845
Source: Rummagene, which extracts columns of genes from supplementary tables. Genes are given as human symbols even where the study used another organism, and not in the table's order.

Column: KADI_9_1720480.nxml--Antigens
Caption: spanning primers for NT5E, THY1, ENG, PDGFRα, PPARγ, LPL, GLUT4 and FABP4 presented in **Table 2**  Primers used to amplify specific genes of the bovine subcutaneous ASC and differentiated adipocytesNT5ETHY1ENGFABP4RPS19YWHAZGLUT4PPARγLPLPDGFRαGAPDH
Genes (7): DLK1 ENG FABP4 FAS NT5E SLC2A4 THY1

Column: KADI_9_1720480.nxml--Gene
Genes (9): ENG FABP4 GAPDH LPL NT5E RPS19 SLC2A4 THY1 YWHAZ
